Paper: PMC6358585
Source: Rummagene, which extracts columns of genes from supplementary tables. Genes are given as human symbols even where the study used another organism, and not in the table's order.

Column: 41435_2017_10_MOESM2_ESM.docx-0-Gene
Caption: in choriodecidual leukocytes compared to maternal circulating leukocytes and two reference genes (Supplementary Table **1**)  Supplementary Table 1
Genes (10): FN1 CCL18 GPNMB GUSB RNASE1 SPP1 PLTP SELENOP C1QC TBP
